Paper: PMC524523
Gene lists read by software from the paper's tables and supplementary files (Rummagene). Names were converted to human gene symbols, whatever the organism studied; row order is not kept.

Column: 1476-4598-3-29-S1.doc-1-Gleason_Score
Caption: [10], we examined 59 prostate cancer samples for hedgehog signaling activation (see Table 1, **Additional file 1**)  Additional File 1Table 1 Prostate cancer specimens and protein expression. Prostate cancer specimens and expression of several hedgehog signaling proteins are summarized in this table (A). A total of 55 specimens were used in this study. The Gleason scores and protein expression of Shh, PTCH1 and Su(Fu) are shown (B)  Click here for file
Genes (5): C6orf47 BAG6 GPANK1 MSH5 CLIC1
